Paper: PMC11912616
Gene lists read by software from the paper's tables and supplementary files (Rummagene). Names were converted to human gene symbols, whatever the organism studied; row order is not kept.

Column: 13073_2025_1447_MOESM2_ESM.xlsx-S15-Genes_upregulated_in_bacterial_infection_N_548
Genes (393): ABTB1, ACSL1, ACTN1, ADAM8, ADGRE1, ADGRE2, ADGRE3, ADGRG3, ADM, ADORA2A, ADRA2B, AFF2, AGTPBP1, AHCTF1, ALDH1A2, ALOX5AP, AMPD2, AMPD3, ANKRD36, ANKRD36B, ANTXR2, AQP9, ARB2A, AREG, ARHGAP26, ARHGEF40, ARRB2, ARSG, ASTL, ATG2A, ATP2B1, ATXN1, AZU1, B3GNT5, B4GALNT2, BASP1, BCL2A1, BCL3, BCL6, BEST1, BRAF, BST1, BTBD19, BTG2, BTNL8, C17orf107, C5AR1, C9orf72, CA4, CACNA1E, CAMP, CCL3, CCL3L3, CCL4, CCL4L2, CCNH, CCNJL, CCR3, CCRL2, CD14, CD300LD, CD302, CD58, CD93, CDA, CDKN2D, CEACAM3, CEACAM4, CEP19, CHIT1, CHRNE, CHST15, CHSY1, CKLF, CLEC12A, CLEC4D, CLEC4E, CMTM2, CMTM6, CNTNAP3, COL13A1, CPB2, CPD, CPQ, CR1, CREB5, CRISPLD2, CSF3R, CSGALNACT1, CSRNP1, CXCL2, CXCL5, CXCL8, CXCR1, CXCR2, CYP4F2, CYTH4, DEFA1, DEFA4, DENND5A, DGAT2, DHRS13, DNAH17, DOCK5, DOK3, DPEP2, DUSP1, DUSP2, DYSF, EGR1, EGR3, EHD1, EPHB1, F2RL3, F5, FAM209A, FAM228B, FBXL13, FBXL5, FCAR, FCGR2A, FCGR3B, FFAR2, FGD4, FGR, FNIP1, FOS, FOSB, FPR1, FPR2, FTH1, G0S2, GAB2, GAGE12F, GALC, GAS7, GBE1, GCA, GK, GLT1D1, GNG10, GPCPD1, GPR27, GPR42, GPR65, GRAMD1A, H3-3A, HAL, HBA2, HCAR2, HCAR3, HCK, HIP1, HLX, HP, HRH2, HSDL2, HSPA6, HSPBAP1, ICAM1, ICAM4, IER3, IFITM2, IFRD1, IGSF6, IL18RAP, IL1A, IL1B, IL1R2, IL1RAP, IL1RN, IL23A, IL6R, INKA2, IPMK, IRAG1, IRAK2, IRAK3, ITGAM, ITGAX, IVNS1ABP, JAML, JUNB, KATNBL1, KCNJ15, KDM3A, KDM6B, KIAA0825, KLHL2, LCP2, LILRB3, LIMK2, LIN7A, LIPN, LITAF, LMTK1, LNPK, LPCAT1, LRFN1, LRG1, LRRC25, LRRC70, LRRK2, LST1, LTB4R, LY96, LYST, MAEA, MARCKS, MATN1, MBOAT7, MCEMP1, MCTP1, MCTP2, MEFV, MEGF9, MGAM, MME, MMP25, MNDA, MPZ, MTMR3, MXD1, MXD3, MYBPC3, NABP1, NAMPT, NARF, NBPF19, NBPF9, NCF2, NDEL1, NECAB2, NEIL3, NFAM1, NFE2, NFIL3, NFKBIA, NFKBID, NFKBIZ, NHSL2, NIBAN1, NLGN3, NLRC4, NLRP12, NLRP3, NLRP6, NOTCH2NLC, NRBF2, NSMAF, NUMB, OLFM4, OR6N1, ORM1, ORM2, OSM, PACSIN2, PADI2, PADI4, PDE4B, PELI1, PFKFB3, PFKFB4, PGLYRP1, PGS1, PHACTR1, PHF21A, PHOSPHO1, PHTF1, PIK3R5, PILRA, PIP4P2, PLAU, PLAUR, PLB1, PLIN4, PLIN5, PLK3, PLXNC1, PNPLA1, PNRC1, PPCDC, PPIAP40, PPIF, PPM1F, PPP1R15A, PPP1R3B, PRDM8, PROK2, PTEN, PTGS2, PTPRE, QPCT, RABGEF1, RASGRP4, RB1CC1, RBKS, RCVRN, REM2, REPS2, RGL4, RGS18, RGS2, RILPL2, RNF149, RSRP1, RUBCNL, S100A12, S100A8, S100A9, SAMSN1, SCARF1, SCN1B, SDCBP, SEMG1, SERPINA1, SERPINA2, SERPINA3, SEZ6, SIGLEC5, SIGLEC9, SIRPB1, SIRPB2, SKA3, SLA, SLC11A1, SLC12A6, SLC19A1, SLC25A37, SLC26A8, SLC2A3, SOD2, SORL1, SPAG9, SPDYA, SRGN, ST3GAL6, STX3, SULT1B1, SVIL, SYAP1, TAGLN2, TBC1D14, TBC1D7, TBXAS1, TECPR2, THBD, TKTL1, TLR2, TLR4, TLR6, TMC2, TMCC3, TMEM154, TMEM252, TMEM253, TMEM272, TMEM71, TMEM88, TNFAIP3, TNFAIP6, TNFRSF10B, TNFRSF10C, TNFRSF10D, TNFRSF1B, TNFRSF8, TNFSF14, TNFSF15, TNIP1, TOM1, TOMM40L, TREM1, TREML2, TREML4, TRIB1, TRIM9, TSC22D3, UBE2B, UPB1, USP32, VMP1, VNN1, VNN2, VPS8, WDFY3, XPO6, ZBED11, ZDHHC18, ZFP36, ZFYVE16, ZNF438, ZNF648, ZNF713

Column: 13073_2025_1447_MOESM2_ESM.xlsx-S15-Genes_upregulated_in_viral_infection_N_273
Genes (251): ACE2, ACKR4, ACP2, ADAMTS2, ADAP2, ADPRH, AMER1, AMOTL2, ANK1, ANXA10, APOBEC3C, APOBEC3G, APOL1, APOL3, APOL4, ARHGEF3, ATP10A, AXL, BAK1, BAZ1B, BCL2L14, BST2, BTN3A3, BUB3, C1QA, C1QB, C1QC, C1R, C1S, C2, C4B, CACNA1I, CALHM6, CCDC194, CCL18, CCL2, CCL8, CCN4, CCND1, CCR5, CD163, CD226, CD247, CD28, CD38, CD3D, CD3E, CD3G, CD4, CD5, CD7, CD84, CDKN1C, CMKLR1, CMPK2, CNP, CRTAM, CSAG3, CSF1R, CTNNBL1, CTSL, CUX2, CX3CL1, CXCL10, CXCL11, CXCL9, CXCR3, CXorf49, CYB5B, DAB2IP, DDX60, DES, EDN2, EIF2B1, EIF2S1, ELK4, ELOVL7, ENDOD1, FASLG, FBXO7, FCAMR, FLT3LG, FPR3, FRMD3, FYN, FZD2, GAS6, GBP4, GFI1, GIMAP1, GIMAP5, GIMAP6, GIMAP7, GIMAP8, GJD3, GMPR, GNLY, GRIN3A, GRIP2, GSDMB, GZMA, GZMB, GZMH, H2BC11, H2BC12, HAPLN3, HAVCR2, HCCS, HDX, HERC6, HTR2B, ICOS, IDO1, IFI27, IFI6, IFNA13, IFNB1, IFNG, IFNL1, IFNL2, IFNL3, IGFBP4, IL12RB2, IL15RA, IL2RB, IL32, IL4I1, ITK, JADE2, KARS1, KCTD14, KIR2DL4, KLHDC7B, KRT39, LAG3, LAIR1, LAMP3, LAP3, LAT, LCK, LCNL1, LGALS3BP, LGMN, LIFR, LRCH2, LRRC3, MAB21L2, MAFB, MCFD2, MCUB, MEP1B, MGAT3, MMAA, MMP13, MRAS, MRM2, MRPL27, MRPL32, MS4A4A, MX1, MYEOV, NCOR2, NFILZ, NKG7, NMT1, NR1H3, NR2C2AP, NUDCD1, NUP62, NUPR1, OAS2, OAS3, OGFOD1, OLFML2B, OPTN, OR52N4, PCK2, PHLPP2, PLA2G7, PLAAT2, PLEK2, PLEKHA4, POU2F3, PPA1, PPM1J, PPM1K, PRF1, PRKCQ, PSMA2, PSMA4, PSME2, PSMG2, RAB39A, RANGAP1, RASSF4, RBMS2, RGL1, RNPS1, RORB, RRP1B, RTCB, RUFY4, RXFP1, S1PR2, SAMD3, SCARA3, SDC3, SERPING1, SH2D2A, SHD, SIGLEC1, SIRPG, SLA2, SLAMF8, SLC16A1, SLC25A28, SLC35A4, SLC38A5, SOCS1, SPATS2L, SPN, SPTSSB, STARD5, STAT1, TBX21, TCF12, TCHP, TENT4A, TENT5A, TLR3, TMEM109, TMEM229B, TNS1, TNS3, TRIM14, TRIM26, TXK, UBE2Z, UHMK1, USP42, VAMP5, VASH1, WARS1, WDR24, XCL1, XCL2, YTHDF2, ZC3H7B, ZKSCAN4, ZNF689, ZNF766
